Paper: PMC8873598
Source: Rummagene, which extracts columns of genes from supplementary tables. Genes are given as human symbols even where the study used another organism, and not in the table's order.

Column: mmc1.xls-Sheet1-Unnamed_1
Caption: Supplementary Table 1
Genes (397): U2AF1 RNF113A CLNS1A PRMT5 DDX39A CCNQ SRSF6 SRSF4 MBNL1 EIF4A3 SNU13 NUDT21 PPIL1 STEEP1 FUBP3 ZMYM3 RNF20 SRSF3 ALYREF SRRT CCAR2 HNRNPH3 HNRNPC MFAP1 GEMIN5 SNURF TOPORS PCBP4 ESS2 PPIG HNRNPH2 U2SURP PRPF4 GPKOW PPWD1 RBMX2 INTS7 HNRNPK RAVER1 SF3A2 CWC22 RBM14 DDX6 HNRNPR NELFE CCDC12 CLK3 CDK11A GEMIN2 CELF2 RNPC3 SNIP1 LSM5 RBM25 C1QBP SRSF10 FAM50B DDX41 HNRNPAB SNRPD3 HNRNPA3 LSM1 TOE1 PLRG1 ZMAT2 DHX8 DDX1 KHDRBS1 DDX42 MATR3 TNPO1 THOC3 U2AF1L4 BUD31 PRCC RNF40 CLK2 ZBTB35 SRPK3 DNAJC6 RBM39 DHX36 NOVA2 XAB2 SNRNP200 PQBP1 PPP1R8 RBM4 MFSD11 RBM27 SF3B1 SYF2 LSM3 DHX15 ILF3 RBM15B PABPC1 RBM47 PRPF19 SNRPF EEF1A1 HNRNPM DDX18 CELF4 FAM50A SNRNP35 ZCCHC10 RBM23 RBM7 HSPB1 RBM26 MSI2 WTAP DHX34 LENG1 CACTIN WBP4 ARGLU1 HNRNPCL1 NSRP1 AQR SF3B3 KHSRP THOC2 CD2BP2 HTATSF1 PCBP1 IK SNRNP48 ZFR SF3B4 ZC3H18 NRIP2 CELF5 CLASRP DHX38 CDC40 CRNKL1 YBX1 RBM42 TIA1 DDX46 RBM8A ZNF326 PDCD7 LUC7L3 SRSF1 BCAS1 EFTUD2 MYEF2 HNRNPF THOC5 SNRNP25 DDX19A NOVA1 FRG1 PPP1CA EIF3A FRA10AC1 HNRNPUL2 RBMS1 YJU2 SF3B5 HNRNPDL NKAP BCAS2 PRPF40A SNRPA LSM2 FUS LSM7 MBNL2 SYNCRIP DHX16 SF3A1 ELAVL2 PRPF31 RBM5 SSB DDX3Y SRSF7 DHX35 SRRM1 CTNNBL1 CWC15 DHX30 PTBP2 RALY CELF3 WBP11 ILF2 RNF213 SRSF11 SMNDC1 CELF6 PPIE SF1 SUGP1 INTS3 HSPA8 BAG2 DDX3X SRPK1 ZC3H4 USP39 LSM6 FUBP1 TTC14 HNRNPA1 CPSF6 SRSF12 THRAP3 ELAVL3 CWC25 LUC7L2 CFAP20 NUMA1 HNRNPUL1 THOC6 PRPF3 PRPF38A UBL5 PHF5A RAVER2 SF3B2 PTBP1 MSI1 TRA2A PAXBP1 NCBP2 TOP1MT SRRM2 NOSIP ZMAT5 SNRPN ISY1 PRP4K HNRNPA0 DDX21 U2AF2 SNRPA1 RBM45 SNRPB2 YJU2B HSPA1A GPATCH1 QKI PTBP3 FAM32A ZNF346 DDX20 KHDRBS3 PUF60 NCBP3 PPM1G TIAL1 SRSF8 INTS4 PSEN1 PRPF40B RNF34 RBM15 EIF2S2 FMR1 HNRNPLL PPIL4 LSM10 RALYL RBMX CLK4 HSPA5 GPATCH11 DDX23 ZCCHC8 RBM3 ZRSR2 RBFOX2 THOC1 SNRPG SNRPB TRIM24 SNW1 AGGF1 WDR83 HSPA1B ELAVL4 PCBP2 HNRNPH1 SLU7 SMN1 MTREX PRPF6 RBM22 INTS5 SF3A3 SRPK2 CCAR1 RBM17 ACIN1 ZNF830 VIRMA LSM8 RBMXL2 NONO PPIL3 TAF15 TXNL4A MAGOH HNRNPD DDX50 DNAJC8 BUD13 SRSF5 PRPF8 SNRPC PRPF18 SNRPD2 PPIL2 CWC27 PPIH SRSF9 INTS1 TRA2B CDC5L DDX39B LSM4 DHX57 SNRPD1 RBM4B WDR77 ELAVL1 PRPF39 CSN3 CLK1 HNRNPA2B1 SF3B6 YBX3 DHX9 CELF1 SFPQ CDK10 PSIP1 TRIR JUP PRPF38B TFIP11 DDX27 INTS6L PCBP3 DDX19B SNRPE LUC7L DHX40 RBM10 SART1 RNPS1 SNRNP70 SAP18 GPATCH3 SEC31B ZNF207 SDE2 TCERG1 PNN GRSF1 SRSF2 INTS6 HNRNPU ZC3H11A HNRNPL MOV10 KIN BUB3 ZC3H13 SMU1 ZCRB1 RBBP6 SREK1 C9orf78 CHERP NAA38 THOC7 SAP30BP CDK12 MBNL3 IGF2BP3 DDX17 RBMXL1 ZC3HAV1 DDX5 SPEN NCBP1 SNRNP40 CIRBP SNRNP27 RACK1 GPATCH8
